Paper: PMC11369286
Source: Rummagene, which extracts columns of genes from supplementary tables. Genes are given as human symbols even where the study used another organism, and not in the table's order.

Column: 41418_2024_1348_MOESM1_ESM.docx-3-Ferroptosis_defenses
Genes (9): AIFM2, AKR1C1, DHFR, DHODH, GCH1, GPX4, HMOX1, KEAP1, NFE2L2

Column: 41418_2024_1348_MOESM1_ESM.docx-3-GSH
Genes (8): CBS, CTH, GCLC, GCLM, GSR, GSS, SLC7A11, TXNRD1

Column: 41418_2024_1348_MOESM1_ESM.docx-3-PUFA
Genes (6): ACSL4, ELOVL2, ELOVL5, FADS1, FADS2, LPCAT3

Column: 41418_2024_1348_MOESM1_ESM.docx-3-Iron
Genes (7): ALOX15, HAMP, NCOA4, PEBP1, SLC11A2, STEAP3, TFRC

Column: 41418_2024_1348_MOESM1_ESM.docx-5-Gene_symbol
Genes (29): ACSL4, AIFM2, AKR1C1, CBS, CTH, DHFR, DHODH, ELOVL2, ELOVL5, FADS1, FADS2, GCH1, GCLC, GCLM, GPX4, GSR, GSS, HAMP, HMOX1, KEAP1, LPCAT3, NCOA4, NFE2L2, PEBP1, SLC11A2, SLC7A11, STEAP3, TFRC, TXNRD1
